Source: Rummagene, which extracts columns of genes from supplementary tables. Genes are given as human symbols even where the study used another organism, and not in the table's order.

Genes (294): SEZ6, STN1, DNAJC9, VPS35, ME3, RNF128, RABGGTA, CREBL2, CDS2, PGAM5, TPBGL, RNF152, MAGIX, MMP15, UTY, SLC38A1, UBE2O, PTPRS, GPR137C, LDOC1, SCN3B, ZCCHC18, NRIP2, PRDM10, RBBP7, INSC, PTPRT, RTN2, ZNF653, TSPAN18, CSRNP2, PRR36, ATP1A3, UBE2S, RASGRF1, BICD1, PKNOX1, PGBD4, SHROOM2, ARL2BP, SLC39A6, NEU3, TSPAN7, CRYM, FLRT2, AKAP8, ZNF219, VPS18, SLC37A1, ACR, MAPRE2, GLB1L3, FAM24B, DCAF11, ZNF280B, CDK16, PANK2, ANKRD24, MEIOC, L1CAM, PRPH, ARL4D, FKBP1A, MNT, DTX1, TRPC5, AMIGO2, SC5D, SAFB, MYPOP, CCDC91, CACNB1, MFSD11, NDEL1, KLHDC4, DTWD1, BMERB1, SPTBN4, RTL6, FKRP, NELL2, UNC119B, CDR2, ZW10, ZMYND11, WARS1, KBTBD4, JPT1, SYT4, BRSK2, GRIA3, UPB1, SLC38A8, SMIM17, GDI1, NYNRIN, FLT3, LENG9, ENOX1, FJX1, TBCD, VAMP1, SLC16A2, PPEF1, CSNK1G1, SPATA7, OGDHL, TMEM143, EGR2, EIF2AK4, ZNRF1, HCN2, PTPRA, MPPE1, DUT, GSG1L, GEMIN7, PIP4K2C, NTHL1, ZSCAN1, PNMA3, LINGO3, TEX30, FASN, GSTO2, PFAS, CHRDL2, NGB, GALR1, SYT5, DNAJA3, DDX54, HSPA14, DAB2IP, MEIS3, EGLN2, USP2, ARMCX1, ARNT2, CUX2, WFDC2, GDPD5, DMXL2, THY1, GABRA5, SEZ6L2, MARCHF9, PPHLN1, NIN, RAB12, B9D1, ZNF365, TIGD3, AKR1C1, CACUL1, NXPH3, EDN3, MYO5A, R3HDM2, ATP6AP2, NPM3, SLC7A6, EID2B, GGN, CARMIL2, SGSM1, AAGAB, SNN, SSTR2, KCTD17, AMFR, SLX4, LDAF1, SLC66A2, UBL3, TBC1D25, SIAH3, SPRED1, ATP23, TM7SF3, FMNL1, PRPS1, LYSMD4, AMBRA1, MAZ, GPR176, CDH8, CTSA, NHSL2, SENP8, DUSP14, GPR83, GNAZ, TRIB3, SPRY3, FAM219B, GNPNAT1, ATCAY, ZNF551, CCNE1, RUSF1, RASL10B, INTS6, SBK1, PGK1, IER2, NAPA, CWF19L1, B4GALNT1, PPME1, GIT1, ZNF563, TIMM29, ABTB3, XPOT, TMEM59L, INPP5A, TCEAL1, CX3CL1, NUDT21, PI4KA, XK, ARMH3, KAT7, PLPPR3, RAB39B, CAMTA2, ISM1, TBC1D24, FLYWCH1, GALNT9, INSL3, ATP2A2, CERS3, LANCL3, PHF20, RASGEF1A, TRHDE, TNPO2, BCL7A, NOMO1, TRAPPC2, RIOX1, ST8SIA2, GAL, HAS3, SLC25A41, NETO2, PDXP, DUSP8, FBXO3, EFTUD2, SLC25A17, HSPH1, MYO15A, MESP1, RACGAP1, FOXK2, STX1B, RTN4RL1, TANGO6, SIN3B, XKR7, RAD23A, TOLLIP, FAM156A, NOTUM, SLC43A2, PGP, CD276, STAC2, MINAR1, PELI3, CACNG4, SVIP, GSKIP, FXYD7, SYNDIG1, LSM14B, LONP1, ASMTL, B4GALT6, PNPLA3, WNK2, ATRN, MLX, TDP1, SMARCA1, NHS, BBIP1, DDX6, SORCS3, TLK2, KCNH6
Column: elife-70779-fig8-data2.xlsx-Raw_enrichment_results-Unnamed_549
Caption: of the adjusted p-value of each term. See also Figure 8—source data 1 and **Figure 8—source data 2**  Enrichment results of the genes in the consensus module (colored ‘turquoise’)

Genes (300): ATP2B3, KLHL35, RANGAP1, DLGAP4, PRMT7, CYP2A6, TXNDC11, BRAP, HSDL1, VPREB3, SYP, LSM14B, AKR1C2, TAFA2, CDKN1B, ABHD12B, PRDM4, GLB1L2, EIF3A, SLK, OCRL, GPR179, MYH10, SGSM1, RILP, PKD1, NPAS1, TMEM272, STAC2, APLP2, GNPNAT1, ARSG, CYB561, SPOP, C11orf71, DIP2C, SLC8A2, KNSTRN, MESP2, PIANP, SLC38A1, SESN3, MED21, AFG3L2, CSNK2A1, NAALAD2, RTL6, EEF2, SLC12A5, ITGA3, GNS, SRSF6, LRRC37B, SCARB1, WDR4, SMARCA4, GALC, ZNF267, HIF1AN, MOCOS, ALKBH5, TSHZ3, CDKN3, TNFRSF11A, GRB2, RNF112, NOP9, ZNF628, CFAP20, TMED8, ADAMTS10, C10orf88, ACOT4, NUDT21, SYNGR4, NYNRIN, PDHA1, NRGN, ZSCAN18, NUP50, POLR2C, POLE, EGR2, CCDC34, SLC25A45, ARMCX3, HSD11B1L, ARK2N, DPF1, SIRPA, PGBDF, HTR2A, PARD6A, TTC8, TSPYL2, MOB2, POU6F1, WASHC2A, POLRMT, MAST1, ISLR2, KREMEN2, SLC35A2, ASMTL, MPP3, DUS1L, RNPS1, CHGB, EEF2K, SLC16A8, ZNF835, STXBP6, KLHL26, BRSK1, SLC39A6, DMKN, CYP27B1, HPS6, EPS15L1, HS3ST2, KDM5D, RNF24, RBFA, ZFP3, PNMA8C, LTBP4, PIF1, ZNF41, AZU1, SUPT16H, NMT1, EIF2AK4, PSPN, TPBGL, ATG13, FAM120A, GRK3, ARPP19, UBL4A, SSTR3, ZSWIM9, TMPRSS9, TMOD2, PPP6R1, ZNF671, PRKACA, NOMO3, CSNK1D, SHOC2, DDX54, APOOL, NLRP2, P4HA3, TUBB4A, MRPS16, ANAPC7, SORCS1, GABRG3, GRIK4, CCDC47, TMTC1, RAB40B, SPATS2, CASK, KCNG2, SPC24, KCTD13, NACC1, RRN3, KCNN1, ANKLE2, ATP6V0C, PWWP3B, UBE2L5, CDT1, KCNIP2, RAB9B, ADAM11, TM2D3, ARHGEF25, RETREG3, B3GNT4, NHS, CHIC1, TK1, XRRA1, CRHR1, ADCY9, CLTRN, LRRC4C, HRH3, GRIK5, CAPRIN1, COL2A1, SS18L1, SORCS3, U2AF1, N4BP1, ADGRA1, MTUS2, C11orf58, FAM174B, NKPD1, B3GLCT, SLC12A6, FAM180B, QTGAL, ACOT8, TLNRD1, LHX6, NRBF2, CHTF8, FSIP1, AVP, MAP6, RLIM, CYGB, PARP6, RAC3, INHBC, EFNB2, UPK2, RTBDN, C15orf61, DYNLT3, PYGB, GNAZ, ATP6AP2, MAP2K5, CERS3, RAI2, ARNT2, VRK1, OCEL1, MTCL1, GDE1, MARCHF9, STS, CDIP1, TESMIN, SPPL3, ORC6, ECSIT, ACSL4, KRTAP5-1, SPRED3, RANGRF, MAGEC3, CMTM4, QPCTL, CIAPIN1, SBK1, TBCEL, PRSS8, DYRK1B, COPS2, TMED3, SHD, MSL3, PRICKLE1, COG1, EIF3C, BRSK2, CHAC1, PRRT2, TP53I11, SORL1, API5, PGAP3, OGFOD1, TMEM266, KCTD4, SNAP29, DCAF12L2, ADISSP, DPP3, DNASE1L1, SLC6A4, DNM1L, SGSM2, HAS3, ZNF239, NMT2, BEGAIN, RITA1, ATXN7L3B, SAFB, TMLHE, KIF3B, TBC1D8B, GABPB1, ASIC1, RAP1GAP2, ASXL3, SLC24A3, HTR2C, PSMC1, ADAT1, RHNO1, FAM117A
Column: elife-70779-fig8-data2.xlsx-Raw_enrichment_results-Unnamed_550
Caption: of the adjusted p-value of each term. See also Figure 8—source data 1 and **Figure 8—source data 2**  Enrichment results of the genes in the consensus module (colored ‘turquoise’)

Genes (300): CRTC1, GCH1, ASAH2B, SYN1, TRIM9, DLK1, NAPA, PRSS36, NOVA1, SPC24, SPPL2C, NUDT15, GALK2, ADNP2, MTFMT, CEP76, DNMT3B, UTP4, ARMCX2, TUBG1, PPM1H, P2RX5, CHM, OCRL, CYTH2, MED16, ZNF132, RAD23A, PGM2L1, KLHL13, MCOLN1, KCNA4, ARHGAP36, SLC66A2, FASN, ZNF587B, KCNH3, ARHGDIG, GDI1, SLC16A2, NACC1, CKAP5, ELFN2, KPTN, CAMKK1, PKNOX1, AMIGO2, ACE, SCML2, ZNF562, PIK3R2, DUSP8, MOB2, LRRC28, TDP1, DGAT2, ASB8, SORCS1, CYP2A6, USP27X, KCNJ14, ABCC1, RHBDL3, TRPC6, PSMD3, PIM2, MINAR1, NUP50, ZNF441, EFTUD2, ZNF169, THUMPD1, CHTF8, BABAM1, NDEL1, SLC2A11, SLC47A1, KRABD4, BRSK1, CHORDC1, RAB26, ZFP90, RGS9, API5, TP53TG3D, RAB40B, GPN3, ARK2C, CABLES2, ATP7B, SOCS7, SLC4A8, OGFOD1, IL11, SS18L1, VAT1L, ZG16B, PPRC1, OR13A1, POLR3E, PUS7L, NETO2, NOL4, MNT, NF1, JMJD6, GDPGP1, ZBTB7A, MOCOS, TM2D3, PSMC4, KAT7, WSCD2, IGHMBP2, LARP4B, BCL11B, TECTA, DSN1, PKNOX2, GNG7, TSPAN9, DMXL2, NEU3, CALM1, MAP2K5, FGD1, NEXMIF, GSTO2, BRI3BP, SPINT2, FHOD3, KLHL35, LEO1, TBC1D30, TMEM143, PDZD7, B3GAT1, HSPH1, ATOH7, CTSA, CPNE7, ARMH3, SRXN1, UPK1A, CTSD, PKMYT1, CCDC106, CDC25B, CBLN1, CORO7, PGAM5, LONP1, SH3KBP1, C12orf43, KNDC1, SMARCD1, CYP1A1, CALM3, SCYL1, PLBD2, RTN4RL1, PGAP6, NYNRIN, GINS3, RRP1B, SHROOM2, BLOC1S3, PTMS, ADGRL1, NAA20, PDHX, KCNC2, FRY, IL13RA2, LPIN2, FSD1, IER2, INHBE, CELF6, AP1S2, FAM171A1, UBE2L3, LSM12, RITA1, GGNBP2, CDR2, SLC9A7, B4GALNT1, NALF1, UNC13C, TSPAN7, SEZ6L, FGF22, TVP23B, KLHL42, SKOR1, GDAP1L1, TLCD3B, VPS33A, SAMD15, EFL1, PRDM11, PPP3CB, NCR3LG1, ATP23, SLITRK4, SIRAL2, GFOD2, CDH22, MYZAP, PRNP, ZC3H7A, APBA2, DOK4, SLC7A1, ARL2BP, PSTK, TBCEL, TIMP2, SSTR2, PITPNM3, ZNF410, RDH13, TSC22D3, CYP27B1, ASMT, XKR7, LPCAT4, BCR, MAP6, CLUL1, ADAD2, RYR1, RTN4RL2, POLR2C, HECTD4, HRH3, SAMD14, TBCD, FAM234B, DUS1L, RBM18, ZDHHC24, ATP1A3, GAS7, STK35, BAIAP2L2, PFKM, GLYR1, RAB37, ADRA2A, TBC1D8B, FRMPD4, USP31, MPP1, RAB3D, BOLA2, SLC37A4, CCNF, NRBF2, GRK5, CADM1, BMP2, SPATA7, PEG3, PAFAH1B3, XPNPEP1, SLC35E1, ANKRD27, UBASH3B, BAHD1, MPHOSPH8, SLC25A41, BMP4, STXBP6, UBOX5, YARS2, RAB2B, STARD5, PGAP3, CHP1, GRK3, VAPA, CAPRIN2, CA7, TMX3, PEAK1, MYPOP, HEXIM1, CALML3, TTC7B, TEF, GPR176, CDK16, PNCK, DDX3Y, HSD17B12, EVPL, CDIPT, OPCML
Column: elife-70779-fig8-data2.xlsx-Raw_enrichment_results-Unnamed_551
Caption: of the adjusted p-value of each term. See also Figure 8—source data 1 and **Figure 8—source data 2**  Enrichment results of the genes in the consensus module (colored ‘turquoise’)

Genes (297): EIF1AX, WNT11, ENTREP2, PDZD4, CYP2A7, CSRNP2, DGAT2, DHRS11, NECAB3, ALG11, HOMER3, GSG1, RSL1D1, MEAK7, CAMK2G, TP53RK, TTC8, XPNPEP1, KICS2, TUBGCP2, MAZ, RABGAP1, ERCC6L2, OTUD5, MEX3B, IL11, SNAPC2, ARHGDIG, NOVA1, CELF4, PALM, IER2, ZNF749, NAPG, RPH3A, CANT1, CSTF2, ULK1, PDXP, SEH1L, R3HDM4, WASHC2C, NOMO3, CDKN3, ITGA3, PDCD7, PANK2, SIRAL2, TMEM145, ZNF814, HDIP1, YPEL4, CYTH2, DBP, TPBGL, DOK6, IQSEC3, TXNDC16, ST8SIA5, RAB3D, DENR, NEXMIF, DESI1, ASPHD2, INPP5F, TTC9B, CERK, PSMD11, CEP126, HDAC5, CDH3, CPEB1, YPEL1, LRRC37A, HPS6, TEDC2, MLLT1, MAPK6, RBBP7, LOC122526780, INSM1, RAB3A, DOK4, SORL1, KCNJ11, CHST15, DENND5B, LYSMD2, CD82, EARS2, PRMT8, AHSA1, FNDC3A, TM9SF4, FLYWCH1, PSMD3, CASKIN1, CABLES2, MPND, DNAJA3, MARS1, GJD2, AKAP10, B9D1, SGSM2, HEATR3, AFF2, PGAP6, AGAP2, SC5D, KLHL13, CSTPP1, SCRT2, UTP4, NOLC1, HPRT1, TBCD, VSTM5, KL, NUDT10, HEXIM2, SYT13, UBE2S, POLR2C, ANKRD16, JHY, C1QL3, CATSPERG, THOP1, FBXO34, GALR2, TDRD12, ATP2A3, DNAJA4, MYH10, FRMPD3, TSC22D3, SPATA2L, YEATS4, BLCAP, BEX1, NOVA2, RBFA, PIN1, ZNF541, PLBD2, SULT1A4, SLC25A16, USP11, CAMKK2, EIF2AK4, EPS8L1, TMEM184B, BCAS4, SLC27A2, MED26, SMNDC1, PSMC1, NAPA, SEZ6L2, FADS6, PHLDA2, ZNF630, ZNF69, MAPK3, KCNH6, GPR68, SPRING1, PPP1R9B, POLD3, PRPS2, RIMS4, CDKL5, MAP2K4, KRTAP5-1, ZBTB45, TMEM117, KATNAL1, RTF1, DISP2, SYNGR4, ZPR1, P3H3, STS, SEZ6L, RAB40C, ACBD4, CSNK1D, TOX4, GLCE, STRN4, CTSF, PDHA1, ANKLE2, POLR1G, C2CD4C, TMEM106C, SLC1A6, SEPTIN6, MFSD11, GOT2, MAGED2, ARIH1, ATOH7, TRIM72, SLC9A7, GLB1L3, PDXK, ARL14EP, PSPC1, PRPF40B, UNC45A, NUP93, STRN3, PTGES3L, HSD17B12, UBE2G1, ZDHHC15, CCDC184, CACNG5, FJX1, MSL3, NPIPA7, FAM216A, EPN1, BRCC3, FAM161B, CYP46A1, HYOU1, XPNPEP2, EPB41L3, NAGPA, DUSP8, KATNB1, COG1, NAV3, MOCOS, PKP2, PALM3, CAMKK1, STT3A, ZNF574, CA12, SLC16A7, ADORA2A, SART3, CLDN6, CCDC32, ADCYAP1, UBL4A, NACC1, TPCN2, RHOT1, WIPF2, CENPN, RRAD, VTI1A, ITFG1, WDR37, NOP56, THAP11, EPOP, FHOD3, FASN, GID8, PTHLH, TTC7B, SLC23A2, PAK3, U2AF1, ABHD8, RTL1, CREB3L3, FASTKD5, TERF2, CRB3, CHRNA4, SORCS3, REXO5, LYSMD4, SFXN3, FIGNL2, LIG4, ALDH1A2, CEMIP, HNRNPL, CSTF2T, PROSER3, LMAN1L, HS3ST2, B3GLCT, SNAP25, ELAVL3, CDR2, VPREB3, SNX32, CDK16
Column: elife-70779-fig8-data2.xlsx-Raw_enrichment_results-Unnamed_552
Caption: of the adjusted p-value of each term. See also Figure 8—source data 1 and **Figure 8—source data 2**  Enrichment results of the genes in the consensus module (colored ‘turquoise’)

Genes (298): GABPB1, FTSJ1, LIPC, B9D2, USP11, ANO1, ZNF48, CDIP1, ACVR1B, CDIPT, LMTK3, UPB1, RAB39B, PHKB, ZDHHC5, OAT, KIRREL2, RAB37, VAT1, TPTE2, DLG4, ARL2BP, ZNF549, CRABP1, USP10, RAB40B, FAIM2, COL2A1, SKA3, ELOVL3, USB1, ASPHD2, TLNRD1, SPIRE2, AP3B2, CORO1C, NELL2, HACD1, TRIP11, KNSTRN, UBXN6, HS3ST3B1, HPS4, NETO2, SYT5, PPP5C, TANGO6, ZNF878, PAFAH1B3, AP4S1, PRR36, ZSWIM4, SORL1, MEIS2, DKK1, SHD, MEI1, C20orf203, ZCCHC12, CCNP, CELF4, CD82, PTGIS, HYLS1, GNRH2, PSPN, NRSN2, PRKACA, PGK1, SPRING1, PPTC7, LRRC37A2, STRBP, MISP, NAPB, UBFD1, UBQLN2, G6PD, ERC1, CHRNA4, ARK2N, CARS1, PGS1, ADCYAP1, POLR3E, ACP2, REPS2, SUGP2, HEXIM1, TMOD2, BBC3, MARCHF9, PTCHD1, ZDHHC15, CSNK1D, HTR2C, KL, DOK4, IFITM10, TOX3, IER2, HSPA8, EML1, PANX1, NBEA, CHRNA7, AARS1, FRMPD4, YWHAB, LRRC37A, NR2E3, DTX1, UBASH3B, ZFP28, RNMT, GCAT, GAS7, TBC1D3L, RAD51, COCH, KISS1R, TRPM2, CCDC47, HROB, MAZ, HERC1, CPLX3, RNF34, PIP4K2B, GRIN2D, MNT, CTXN1, RAB40A, ITPKA, KCTD13, REM2, PUS1, NECAB2, CCDC62, CDADC1, SMNDC1, EARS2, WNT11, COQ6, FHOD3, GRIN2B, TSPAN18, ICAM5, ISM1, CDK16, CILP, MLST8, MYBBP1A, PDXK, SLC35F4, CHRDL2, GNB3, GNPNAT1, RCCD1, GNAL, FBXO27, TERF2, UTP14A, SHC2, CA11, RPS6KA5, GPRIN2, ZNF280B, LRRC4C, TMEM143, UBE2S, SLC25A23, SLC25A16, HSP90AA1, PDK2, USP22, FXYD2, NUDT11, CALM1, UPF3B, KREMEN2, SHROOM2, GVQW3, EFL1, CACNG4, BUB1B, RBFOX3, FAM110A, ADNP2, ZNF544, IRS2, TMEM35A, TDP1, RNF112, WIPF2, PABIR2, C11orf68, VPS11, KATNB1, B3GAT1, SLC35C1, PGAP6, PDHA1, SLC2A11, PSMD11, GTSE1, RNF24, ABCC8, PPRC1, MPPED2, FBH1, AKAP8, CTIF, POU6F1, DDX21, HSPH1, SYT1, XPOT, CDC6, UBE2G1, TAFA5, PIGQ, ZSWIM9, GID8, RHBDL1, BEAN1, CALY, ELL, GCH1, SAMD14, CBLN2, BCL2L10, MEGF8, CDK5R1, RNF157, TMEM200C, TBC1D24, EDC4, L1CAM, ZNF367, KIF21A, SORCS1, RNFT2, KAZALD1, TAFA2, PTPRR, ACSL4, KANSL2, NNAT, ASB7, KIF5A, DUSP5, PARP6, BBS4, PLPPR2, TFE3, ALG1, CCDC87, PFKP, KCTD2, AMN1, FOSB, CTSD, CCDC91, GGN, KLHL35, DDA1, ZNF554, MAP1LC3A, LPIN2, NRXN3, PARP11, GLRA2, ZNF213, AP3M1, XYLT2, ZNF41, TSC22D3, ZNF628, UTP14C, CDS2, KCNJ4, CD99L2, SLC5A2, DCLRE1A, ADNP, TMEM38A, TACC2, ZNF653, FAAP24, PDGFD, MRTFB, ATP2A3, SH3KBP1, KCNQ2, LZTS3, SLC9A5, NPIPA9
Column: elife-70779-fig8-data2.xlsx-Raw_enrichment_results-Unnamed_553
Caption: of the adjusted p-value of each term. See also Figure 8—source data 1 and **Figure 8—source data 2**  Enrichment results of the genes in the consensus module (colored ‘turquoise’)

Genes (294): GDE1, HABP4, TM2D3, ITIH2, ADNP, TOMM34, DDX25, SAMD14, SYNDIG1, EBP, ALOX15, ARMC6, PFKM, PDE4A, PGBD4, ATP6V0C, STRN3, MMP15, PLXDC1, CSNK1G1, KIAA0513, SENP8, ADAMTS10, HOMER2, CABIN1, RPS6KA6, ST3GAL2, SPNS2, DDX54, PIP4K2C, GALNT9, CCND2, DCX, PRNP, GPR83, EVL, CRY2, CBX8, FGF9, PLEKHA1, GRK3, ARK2C, BMP4, PRPS2, TSPAN18, PGP, CCDC120, H4C16, SPRED3, ASIC2, DISP2, RUSF1, ARIH1, LRRC36, ZNF563, MAP7D2, TMEM97, MAP6, BAIAP2L2, BTRC, CERK, BAHD1, RORA, AVP, ADGRL1, PPP6R1, SPRED1, LTK, CLDN6, DENND1A, MBTPS1, KCNQ2, UBE2D1, CACNA1A, CRTAM, GNAO1, ITFG1, SPTBN2, FMNL1, C2CD4C, ARHGAP36, RAB40C, FAM219B, TMEM59L, TRMT6, GTPBP3, EEF1A2, TRUB1, KATNB1, SPRN, DMXL2, RNFT2, ADISSP, USP5, DNASE1L1, API5, CYP27B1, LRFN1, SYN1, GRIN2D, B3GLCT, ZNF57, TCEAL1, MAPK3, CRB3, KCNC1, AP1S2, TP53I11, SLC24A3, PTPRM, SETBP1, MGRN1, KIFBP, KPNA3, BICD1, JOSD1, DNMT3B, PHLDA2, RBM23, ARMH4, SREBF2, CUX2, PLPPR3, CYTH2, SYT15, CAPN5, CX3CL1, FADS6, ELK1, RBM20, ZNF263, HAPSTR1, RPS6KA5, TGFBR3L, UBFD1, TRHDE, PRR19, ZNF503, PRC1, POLR2E, GABRQ, XPNPEP1, MAP2K4, UBASH3B, PNMA8C, SEMA6B, TIMP2, LONP2, PITRM1, GIT2, DHPS, CFAP410, ERVK3-1, GRIA4, TSGA10IP, CDR2, MN1, RNF121, STAM, TENM1, DYM, CENPV, SCN4A, ZNF839, SUMO3, SEL1L, TCF25, GCHFR, TMEM143, HACD3, NOLC1, FOXK2, KCNG1, ALG12, MPPE1, CNFN, FXYD6, DRP2, SMIM10L2B, RAP1GAP2, GVQW3, NOB1, WDHD1, CPEB1, NPIPA9, TAMALIN, KRT23, GBF1, QTGAL, DUSP5, CDK5R1, DDX28, PGRMC1, RAB12, DDX21, NEU3, WNT5B, SYNE4, ACSL4, ZNF574, PRPSAP1, AKAIN1, CKAP2, CTSD, LEO1, ZFY, PRKCB, ARL17A, ASB16, MAB21L1, WDR24, FSD1, TRIB3, EPS15L1, RACGAP1, KDM2B, CLMP, ZNF628, ARHGEF7, MAGED4B, ACOT9, CCDC106, ZNF41, GNS, ABCB9, USB1, STIM1, SEC23A, CACNB3, SH3KBP1, ARSG, ZNF689, DUSP3, DKC1, GGT7, MEIS3, MPHOSPH8, USP22, SOCS7, DOC2A, VSTM2L, RSPO4, ZXDB, ZCCHC12, CA10, SULT2B1, STARD5, OPA3, SLC4A8, YBX2, CCDC88C, GPATCH1, HDX, LGMN, MADD, CMTM1, CDC6, SYNDIG1L, CLCN4, CHRNA5, PSMC1, PARN, ELAVL3, ZSCAN1, ABCD2, PLD3, NETO1, HCN4, SLC25A23, HRK, ZFP91, FAR2, C2CD2L, PPM1H, PRRT2, SMIM17, RSPH14, LRRC37A2, NBEA, DNAJC24, ARMC7, NKX1-2, LHB, SLC38A1, PRKACA, SIN3B, PPP1R9B, OTOGL, PIGQ, HAS3, MADCAM1, ZNF519, MYO5A, ERC1
Column: elife-70779-fig8-data2.xlsx-Raw_enrichment_results-Unnamed_554
Caption: of the adjusted p-value of each term. See also Figure 8—source data 1 and **Figure 8—source data 2**  Enrichment results of the genes in the consensus module (colored ‘turquoise’)

Genes (292): EIF1AX, ST8SIA5, PDE2A, RAB40B, PRDM11, ARL17A, CALB2, SLC25A42, PITPNM2, TP53I11, AMIGO2, PAK1, CCDC32, ELAVL1, TFAM, XPNPEP2, KCTD2, TINCR, PPP1R9B, GLA, ELOVL3, ZNF263, HS3ST2, CCDC106, HSPA8, CAPN5, SUGT1, QPCTL, TRAF3, NR4A1, P2RX5, LIN7A, CYP2E1, R3HDM4, TMOD1, BTBD1, ARHGEF25, SPHK2, USB1, MAP7D2, SLC23A2, GRIN2A, HK1, LIN7B, H2AJ, EPB41L3, MYBBP1A, SERGEF, TUBB3, TIMM50, SYNGR4, CACNG5, ADGRL1, TMEM132E, PITPNB, NECAB3, RHOF, MAP3K14, GSE1, CIAPIN1, ABRAXAS2, TLN2, SHC2, SRXN1, CHM, SLC12A6, PRMT5, SLC32A1, AP4S1, HS6ST2, MOV10L1, SYAP1, MEX3B, TOM1L1, CYTH2, SMNDC1, CPAP, VPS39, SLC1A6, SEPTIN6, ARHGDIG, RCN1, DGAT2, ARK2N, DLEU7, WDR45, TRIP11, MAPK3, HPS4, TIGAR, RITA1, GDI1, RHBDL1, CILP, AMER1, WNT3, ZSWIM4, PHKB, ASIC1, DPCD, FTSJ1, ELAC2, DEDD2, EPOP, ZSCAN22, WNT5B, CHRNA3, DACT1, GRAMD1B, JHY, TBC1D25, RTBDN, EEF1A2, PTGR3, DCX, CFAP119, CALM1, MMP15, MAB21L1, MSL3, ADARB1, DBP, TNFRSF13C, PLCB1, MAP2K1, KPTN, CES3, CDKN3, DEGS2, CDON, GLYR1, MSANTD4, SUMO3, CDKN2D, CFAP20, LHX2, TIGD7, TMOD2, PHLDA2, CANT1, ZNF77, RHOV, FLRT2, RAB40C, HRK, XYLT2, HCN2, CYP24A1, RPP25, ABCG4, CARS1, ENO2, COG1, RBM20, CELF1, KLHL26, KL, FAM24B, TEX29, HDX, KLHL13, HSD11B2, NPTXR, AMFR, FBXO33, OCEL1, HSD17B12, RYR1, KRABD5, ENTPD6, TNFSF9, GSS, SYN1, DPY19L2, RADX, CHTF8, KCNMA1, CBARP, UNC13A, VAPA, ALKBH6, LIPG, CHP2, TUBB4A, KREMEN1, TMEM145, KCNN4, ELK1, ATP2A2, AFG3L2, LRRK2, RNF113A, TBC1D30, CCDC184, DHPS, KNSTRN, PSD, HSDL1, SYS1, VPS33B, TPBGL, CCDC144A, MPND, NPTN, ZNF630, RUNDC3A, KCNG1, IL11, ZNF48, ZNF317, JMJD6, AKR1E2, ESRP2, PDK3, CBX4, PSPC1, PIWIL4, SMIM10L2A, RBBP7, EPN1, CHGA, NPIPA2, POLE, ASB8, SCN4B, ZSCAN18, REXO5, ESCO1, DNM1L, KIFBP, CCDC86, SLC35E1, BBIP1, PARP6, NLGN2, ATRNL1, RND1, TOP6BL, FIGNL2, WDR88, ATXN7L3B, CACNB2, ASIC2, AARS1, TMEM74B, PNMA8B, UPB1, PTPN20, GNAZ, PEG3, RAB12, KCTD13, FBXL16, METTL1, HCN4, NOS2, N4BP1, MPP1, NAA20, MAPK6, JPT1, TMTC1, CELF2, PDPK1, CACNB1, GLTPD2, KLHL34, CDC25B, BRAP, TMEM184B, FBXL14, STMN3, CACNG3, MAPK8IP1, DCTN5, MPP3, ARPP19, EIF1AD, GPR173, EGLN2, FBXW8, RRM1, TAFA5, UBOX5, PNMA3, FBXO34, HAP1, RNPS1, AREL1, RASGRP1, DCLK1, ZNF441
Column: elife-70779-fig8-data2.xlsx-Raw_enrichment_results-Unnamed_555
Caption: of the adjusted p-value of each term. See also Figure 8—source data 1 and **Figure 8—source data 2**  Enrichment results of the genes in the consensus module (colored ‘turquoise’)

Genes (296): ST3GAL2, ZC4H2, PANX2, DYNLT3, KBTBD3, KLHL34, HK1, MAST1, ASPHD2, PRKCB, ELK1, SOX1, MMP15, ZNF267, KPNB1, ABHD8, HECTD4, DBP, RBP5, EPN3, GPR176, ZNF711, YARS2, LONP2, GNAL, SLC35F4, CRTC1, CFAP61, GPN3, CARM1, SKA3, PORCN, ZNF426, RNMT, SCN3B, TESC, WDR13, KBTBD4, BAHD1, FGF8, MAGIX, KLHL35, ZNF317, ACTR5, GNG13, SNPH, RASGRF1, ALG12, HDHD2, SCAI, FRMPD4, CAPRIN2, FAM241B, ST8SIA2, SLC9A5, EFNA2, KLHL10, XPOT, CAPN12, ZNF584, ZNF48, ZNF416, CNMD, WARS1, ZNF592, PAK1, EID2B, UBE2S, FBXL14, NPTN, SMARCD1, ZNF689, PHYHIPL, KREMEN1, AQP11, SKIDA1, CCNA1, RNF26, C10orf88, TCP11L1, FBXO31, PAK5, UBXN6, NCBP1, REPS2, MED26, WIF1, CTCF, ARMCX2, SYCE1, ARHGEF17, SEPTIN3, WFDC2, BMP2, NAPA, KRT86, VPS18, SLX9, TBC1D25, RAB37, SGSH, ZNF174, TK1, PLBD2, ABCA3, WBP11, PLA2G15, ZFP28, DOK5, ACVR1B, HSPA8, ALOX15, STIM1, RPUSD2, GBF1, CELF6, DUSP5, ZP1, MAPK6, FASTKD5, C19orf73, DGKZ, AP3B2, CLMP, MYPOP, TGFBR3L, LCTL, ZNF106, HPRT1, BCL7A, STMN3, AP5S1, CST6, SLC35C1, NUP93, PALM3, STK26, RPUSD4, LPCAT4, AKAP6, WDR24, MEIOC, SYT12, POLR3A, MCOLN1, RBBP7, LGMN, ZNF69, LASP1, MAP1LC3A, PITPNB, SHOC2, DRICH1, MMP21, ARMC7, REXO5, DIAPH2, MARCHF9, GRIA3, MYO5B, CBLN1, GFRA1, PNMA6A, WDHD1, CBX8, UPF2, CACNG4, BCL2L10, WNT11, PGAP6, DAAM1, ACYP1, LYPD5, ARHGAP28, DEF8, QTGAL, UTP4, PYGB, BBIP1, RHBDL1, SLC35D4, UNC119, CD276, WDR44, EPN1, XIAP, SRP54, LRFN5, ZNF830, ZNF667, PTCHD1, FBXW9, CAMKK1, MAP1S, NOMO1, POLR2A, TPM1, RPS6KA5, FBXL15, SLC9A6, ZG16B, CDH24, PRPS1, SOHLH2, CBX6, PPFIA2, GRIN2D, FBXW8, COL6A1, COX10, MINK1, ANKRD16, LRTM2, RNASEH2B, SPATA7, AMN, KISS1R, SBNO1, AKAP8, MYZAP, HCN2, DCLK1, ATP23, LDAF1, TSPYL2, POLRMT, CARS1, GINS3, HLF, G6PD, SYT15B, TRPC5, RALBP1, HDAC5, ZNF526, MOAP1, TLCD3B, ARF3, SCAMP5, ATP9A, FERRY3, GGA3, KCNJ4, UTY, PRDM11, MMP24OS, GALR1, CNKSR2, RPRML, CHP2, NLK, CRHR1, LRP3, B9D2, ARK2C, KCNC2, KICS2, SESN3, RAB39B, ZNF329, PLD6, USP31, DACT3, CNTN1, SCN2B, PTPRM, PHLPP2, TLE6, NDRG4, LDHC, ADAD2, NAGPA, STAC2, XYLT2, CA11, ATF7IP2, HACD3, POLR2C, RNF6, SAFB, TMEM74B, TM6SF1, FBXL19, CD82, PGAM5, KANSL2, BORCS8, CLIP3, LMTK3, NIPSNAP1, MEGF8, HBE1, TMEM106C, ZNF512B, LYLDT1, ZKSCAN2
Column: elife-70779-fig8-data2.xlsx-Raw_enrichment_results-Unnamed_556
Caption: of the adjusted p-value of each term. See also Figure 8—source data 1 and **Figure 8—source data 2**  Enrichment results of the genes in the consensus module (colored ‘turquoise’)

Genes (291): ALG1, PCDH19, FAM168A, APC2, GAL3ST3, SRP54, MINK1, PGS1, TULP2, COMMD3, TOX3, MOV10L1, PVR, ZNF470, PRKACA, JOSD1, ACOT8, FBXO34, ZNF584, GVQW3, DDX55, ST8SIA5, DYRK1B, INSM1, JPT1, SYT13, CIC, WNT10B, CAPS2, TTC19, TRMT61A, TMEM97, ACSL4, B3GNT4, PRKCB, CLSTN3, SLC26A11, RAI1, HSPA5, LDAF1, EIF2S3, NANS, MTCL1, COL2A1, RERG, FGF22, TACR2, ZSWIM9, PRPF19, FGF9, MMP24OS, MAPK3, ZNF530, ZNF519, HRK, MMP24, FBXO21, HSD11B1L, REPS2, UBR7, USP2, CBLN4, FAM180B, MRLN, FLYWCH1, AURKA, CLMP, MAP6, INTS6, CSNK2A2, SIRPA, KANSL2, MEAK7, CSTF3, NANP, ISLR2, FKRP, CNTN5, TESC, LETMD1, PPFIA3, CCDC32, SLC16A7, PIN1, ALPK3, EIF5AL1, RPH3A, PDXDC1, INSL3, ZNF628, CACNA1C, SPRYD3, SLC2A11, MMD, GNS, PRICKLE1, RIC8A, EVPL, FBH1, PANK2, SRPRA, IRF2BPL, SPPL2C, TSPAN18, FBXL20, TBC1D25, KCNG2, LIG3, PLXDC1, NAP1L3, UROS, TMLHE, EIF2AK4, HS6ST2, CRYM, SLC7A8, INSM2, SMIM10L2A, NPM3, AQP11, FTSJ1, RBM20, ANKEF1, TMEM38A, KPNA2, CABP7, MBD1, CLEC16A, UBE2I, AKAIN1, HROB, KLHL34, LRRC28, CALR, PRPS2, VPS35, NCAN, ZFP92, TBC1D16, PSD, PHLDB3, FHIP1B, FBXL16, ZNF574, PPP1R16B, AP1B1, RMC1, CACNA1G, DENND5B, HS3ST4, ZNF689, PCDH8, DDN, RRM1, IKBKG, VAPA, BCL2L10, GTPBP3, ZNF385C, SPTY2D1, CBLN1, ZNF597, RAB12, FUT1, SYNGR1, FGD1, ARMH4, ZNF132, HOMER3, ARL2BP, FAM216A, ZNF667, MAPK8, ANKLE2, WIZ, FBXO22, PTPRM, C17orf107, FAM222B, ADPRHL1, CACNB3, CYTH2, SLC7A6, DNAJC5, JKAMP, DBNDD1, ZNF181, JPH3, DOK4, PSTK, TMX4, ZNF562, GRK2, ZNF821, GOT2, GJD2, YEATS4, CHGA, ARIH1, TAMALIN, SBF1, TCEA2, LRTM2, ZNF592, CASK, MINAR1, POLRMT, ZNF829, LONP1, ACLY, CHRM4, YIPF2, SLC25A15, STX1B, ZFP28, SENP3, MDGA2, FADS6, CACNA1F, CA12, AASDHPPT, KPNB1, GCHFR, SHOC2, UTP14A, GNB5, UBE2G1, CA10, SPMIP5, ALDH1A2, AR, CCNA1, TEDC2, CARMIL2, NIP7, XPOT, RTF1, WDR13, NOVA2, CTIF, TCF20, SCN3B, WDR24, CTXN1, SP6, SOHLH2, KCTD14, PHLPP2, CFAP119, EARS2, NRGN, RAB40C, RAD51AP1, CBARP, LDOC1, HTR2C, ADAM11, TENM1, BEX5, CCDC88C, CD276, TLE5, C10orf95, SEC61A2, HSD11B2, MBTPS2, TSPAN19, WDR25, FBXO27, TTC8, NHS, ADRA2A, CACNG3, SNPH, HPS4, CYP27B1, COL13A1, TMEM25, CDK8, PCNT, MAP2K1, AAGAB, PKP2, LRRC57, LZTS3, PGRMC1, MPPE1, SLC35A2, ADARB1, CRY2, TNPO2
Column: elife-70779-fig8-data2.xlsx-Raw_enrichment_results-Unnamed_557
Caption: of the adjusted p-value of each term. See also Figure 8—source data 1 and **Figure 8—source data 2**  Enrichment results of the genes in the consensus module (colored ‘turquoise’)

Genes (291): IL17RA, HSPA12A, FXR2, FBXL16, SMPD3, MCTS2, CHST15, BAG5, RRP7A, DHDH, PANX2, ZNF668, CYP1A1, GNAL, SLC68A1, PEAK1, CACNA1C, C1QTNF4, NSF, ZNF575, TPTE2, ZNF689, USP10, TMEM117, FBXO21, MAGED2, RAD51D, GNA11, NR4A1, WASF3, ARCN1, CIPC, SGSH, PAK3, KREMEN2, MGAT3, GRB2, PSMD3, EPB41L3, KIF21A, SLC17A7, FHIP1B, MYBBP1A, ARSG, ARNT2, DISP2, RBBP7, ADGRL1, ERCC6, CORO2A, SLX4, MAPK8IP1, SEPTIN6, PTF1A, SACK1D, ZKSCAN2, ATP7B, UPB1, SARM1, FAM133A, PTPN5, NTRK3, CAPN5, TMEM132A, UBFD1, MN1, CTSA, CDC123, PCSK1N, PPP5C, RRN3, CX3CL1, CSRNP2, PLK5, RAB6A, CCDC106, AFG3L2, CCDC6, TIMM29, DET1, LRFN1, KCTD2, ELAVL1, DGAT2, SIRPA, FOXRED1, SP6, ZFP3, XPNPEP2, ADRA2A, PPP1R3E, RMI2, PPM1H, RHBDL1, STK35, CACNB3, TMEM145, BBIP1, KCNMB4, FKBP11, DTX1, GUCY1A2, PKNOX2, ZSCAN1, UNC79, AMN1, HERC1, AIFM2, SYT1, NHS, DNAL4, PRR15L, ZNF324B, DCC, TRPC6, SPAG4, PORCN, RAI2, FBXW8, SLC2A14, SLC66A2, BAIAP3, HAUS2, CRYM, WDR44, PPTC7, PLCB1, DYM, TTC39C, GPRASP1, PRDM11, KDM8, RHOV, DHRS13, PCDH20, SKOR1, MYO5A, LHB, NALF2, PSMC4, FGF13, ARMH3, GID4, NEFH, NPTX1, NOS1, GNB5, MMP24, PTCHD1, CELF2, MOAP1, UNC13A, SLC35E4, CTU2, ADAM12, PYGB, SLC35C1, DYNLT3, PIM2, DDN, DCUN1D2, CAMTA2, TBC1D24, RALBP1, HDHD2, INSM2, ZNF821, DACT1, DNAAF2, CSTF1, OTUD5, FGF22, PLEKHA5, BEGAIN, MPP1, PALM, GRAMD1B, ALPK3, LYSMD4, CMTM1, FKBP4, SIN3B, KCNN1, NPTN, ANXA11, ZWILCH, ICAM5, ATP6V0D1, CENPV, SLC25A15, KCNA1, TOMM40, CCDC157, NEUROD2, PIN1, ORC6, NRGN, ARMH4, CPAP, CACNG3, TRIP11, FBXL15, ANKRD13D, GNAO1, EEF2K, EFNA2, RHEBL1, GNS, PEG3, ALG8, CCKBR, USP11, EFTUD2, SNAP25, KIAA1549L, SLC25A14, CA10, FAM241B, VPS33A, CFAP119, SMIM17, RAB12, ZNF793, ITPKA, CDH8, DOC2B, GALR2, CDIN1, LMTK3, INSYN1, PSMD7, IGFBP6, GNG13, NUDT10, NACC1, MTHFD1, RPUSD2, RMC1, PSPN, TMEM143, ZNF512B, METTL1, GFOD2, DDRGK1, IDS, GINS3, IFT38, SF3B2, ADRA1D, TBC1D30, SHANK3, NPAS1, TIMP2, RALGAPA1, LIPC, CCNA1, RAE1, PSMC1, DGKE, APBB1, CCDC92, LIPG, MAPKAP1, ATP6V0A1, KATNB1, PFKM, SIRT3, MTRF1, RTBDN, KITLG, DEDD2, GRIPAP1, TMEM35A, FXYD7, TOX3, ACOT9, LOC102724594, GPC3, TM6SF2, ABAT, TMED6, TOM1L1, ASB16, AMBRA1, AP1M1, THY1, DCLRE1A, KCTD14, PCBP3, SLC25A42, PNCK
Column: elife-70779-fig8-data2.xlsx-Raw_enrichment_results-Unnamed_558
Caption: of the adjusted p-value of each term. See also Figure 8—source data 1 and **Figure 8—source data 2**  Enrichment results of the genes in the consensus module (colored ‘turquoise’)

Genes (290): MISP, PPP1CA, RNF215, CELF5, SGSM1, SCN3B, DAAM1, CRB3, RPRML, RAI2, SAMD10, MAP3K10, THAP11, INSL3, USB1, PLK5, HPS6, CACNA1H, STOML1, LGMN, ATRNL1, PNMA8C, NDRG4, ADAMTS10, DCTN5, RTN4RL2, STK26, C16orf95, EPN1, NETO2, PYDC1, SCML2, SCAF1, CAMK1D, NUP88, FBXO3, UNC119, ARMC7, ALG8, CDH3, VPS18, BRMS1L, OTUD5, FKBP4, AMFR, PACS1, FAABTP, PBX3, DDX6, PDYN, ALKBH8, PHOSPHO1, TBC1D30, DLK1, LHB, TOP1, TMC2, UBR7, PALM, MYO5A, GLG1, FKBP11, NUDT11, DET1, SYT13, LIN7A, STT3A, P4HA3, DDX54, BEAN1, ATXN7L3, NPIPA5, MAGIX, CDHR1, EEF2K, ASB2, YJEFN3, LRRC20, ATRN, SSTR2, NRIP2, ATP6V0C, MEIS3, CLPTM1, PDK3, ALKBH5, CDT1, CALM1, ARPP19, SYNGR4, PITPNB, PEG3, PORCN, BICD1, PHLDB3, USP12, DGKZ, GALR2, PCNT, CD99L2, MPPE1, TSPOAP1, VWA8, GDPGP1, SLC25A15, RORA, EPS15L1, NCAN, HSD11B2, SLX4, LIAT1, GABBR2, RBM12, ALOX15, NPTXR, INSYN2A, OSBP2, KRT86, TMEM62, PAK1, GPRASP2, SLC26A11, SHOC2, HPX, DPF1, LMAN1L, MYO5B, POLR2C, PKNOX2, ZCCHC12, AAGAB, ANKRD29, HS3ST4, ZNF835, ARF3, ACOT9, BAHD1, TSPAN7, TESC, ZNF324, RNF157, ZBTB25, USP51, AP1G2, CCKBR, SELENOV, MAST1, IDH3A, CTIF, EFNB3, OCEL1, ARHGAP28, PACSIN2, SNN, ZNF365, DENND6B, KCND1, L1CAM, ZFP3, SYNE4, LIN7B, RPGRIP1L, DACT1, CACNA1I, UPF3B, BRCC3, SEZ6, UNKL, APBB1, SLC25A41, PRNP, TIRAP, WIF1, REPS2, KCNA5, RAD51, NTRK3, PDZD8, POU6F1, ZMYM3, NLE1, CD6, TERF2, ATL1, TIMM8A, RPAP1, MPHOSPH8, GSG1L, GRIK4, MAST3, CABYR, CEP76, RBM11, THRSP, ARHGAP36, ZKSCAN2, CEMIP, PGAP3, KLHL1, ZGLP1, MTCL1, ACTR1A, SMARCA4, ASMTL, CSNK1G1, TMEM186, THNSL1, COASY, NFE2L1, GAS6, HLF, MEIS2, CERS3, OGDHL, SLC12A5, CTCF, SLC2A3, RPTOR, ANGPTL6, UPF2, PRSS8, RASL10B, CMAS, NELL2, CD276, SPHK2, PSMD7, KLF16, TUBA1B, LDOC1, OTUB2, CDR2, PKMYT1, BIRC2, NAPG, VAPA, DIAPH2, FAM209B, ASB8, FBXL19, PSMD13, CUX2, ZDHHC13, COL13A1, VTI1A, C10orf95, ZNF544, PEX26, DPY19L2, TPX2, MSL1, CRY2, MBD2, ISM1, LAMP5, DENR, TRAP1, ZDHHC22, ADNP2, PLD6, SLC2A13, ZBTB45, USP35, THOC5, KSR2, AKAP8, KBTBD6, WNT11, CFAP119, ZNF317, CALCOCO1, ACBD4, RHEBL1, SPAG4, RNF6, ATP2B1, WDR24, ATG13, ALG11, RTL8B, RAB22A, GSK3A, OAT, PPM1H, IER2, TBC1D25, XRCC1, CANT1, ZNF749, PPP1R13B
Column: elife-70779-fig8-data2.xlsx-Raw_enrichment_results-Unnamed_559
Caption: of the adjusted p-value of each term. See also Figure 8—source data 1 and **Figure 8—source data 2**  Enrichment results of the genes in the consensus module (colored ‘turquoise’)

Paper: PMC9005191 (part 58 of 167)
